Paper: PMC12874588
Source: Rummagene, which extracts columns of genes from supplementary tables. Genes are given as human symbols even where the study used another organism, and not in the table's order.

Column: main.nxml-Table_1-Gene
Genes (10): ENPP2, FGF9, IGF1, COL1A2, DGAT2, GAPDH, THBS2, LEP, BMP2, MMP2
